Paper: PMC12118864 (part 3 of 10)
Source: Rummagene, which extracts columns of genes from supplementary tables. Genes are given as human symbols even where the study used another organism, and not in the table's order.

Column: pone.0314125.s001.xlsx-R_officinalis-α-Fenchene; pone.0314125.s001.xlsx-S_officinalis-Camphene; pone.0314125.s001.xlsx-S_officinalis-Camphene_1; pone.0314125.s001.xlsx-S_officinalis-α-Fenchene; pone.0314125.s001.xlsx-T_vulgaris-Camphene; and 4 more
Genes (34): PTGS1, ACHE, CYP19A1, PTPN1, NR1H4, CYP2C19, SLC5A7, PTGES, CNR2, CYP17A1, FAAH, AR, CDC25B, CDC25A, HMGCR, NR1H3, PPARA, AKR1B10, TRPV1, RORC, SLC6A2, UGT2B7, SLC6A4, CHRM2, CYP51A1, NR1I3, SHBG, NPC1L1, ESR1, HSD11B1, CTSD, ESR2, SREBF2, POLB

Column: pone.0314125.s001.xlsx-R_officinalis-Citronellol; pone.0314125.s001.xlsx-Peppermint-Citronellol
Genes (97): GSK3B, JAK1, CYP11B2, G6PD, PTPN2, NOS1, PRKCQ, JAK3, AR, GLRA1, FABP3, NR1H3, SREBF2, CCNB3, HSD11B1, ESR1, SLC6A2, FFAR1, PRKCD, PRKCG, PREP, BRS3, CHRM5, CCR5, PTGS1, C5AR1, ADA, PIM1, GLUL, VDR, POLB, TYK2, CHRM1, CDK1, EDNRA, POLA1, PIM3, MAOA, EPHX2, PTGS2, TERT, CNR1, CYP2C9, SLC6A4, EPHX1, AKR1B10, SCD, HMGCR, BRD4, PTPN6, P2RX7, SERPINA6, JAK2, THRB, TGFBR1, CHRM4, NPC1L1, FABP1, RORA, UGT2B7, CYP19A1, CYP2C19, FABP5, SHBG, PGR, PER2, CYP51A1, SCN9A, FAAH, KCNA3, ACP1, CYP11B1, CA6, ESR2, PPARA, NR1I3, PRKCE, AKR1C3, CA5A, GPR88, PRKCA, ACHE, BCHE, PTPN1, CHRM3, CHRM2, EGFR, TOP1, PPARD, PLA2G1B, RASGRP1, PRKCB, CYP17A1, SQLE, GCGR, FABP4, KCNH2

Column: pone.0314125.s001.xlsx-R_officinalis-γ-Terpineneol; pone.0314125.s001.xlsx-Z_officinale-γ-Terpineneol; pone.0314125.s001.xlsx-Peppermint-γ-Terpinene; pone.0314125.s001.xlsx-Peppermint-γ-Terpineneol
Genes (99): UGT2B7, OPRK1, SHBG, CA4, SPHK1, DRD2, ACP1, NPC1L1, SLC6A3, NR1H3, FABP3, ATP12A, BCHE, RORA, KCNH2, CYP17A1, LIPA, HMGCR, ADRA2C, SCN5A, CLK4, CA2, ESR2, G6PD, CYP51A1, MTNR1A, EPHA4, BRD4, SLC6A2, PABPC1, PPARA, FFAR1, ESR1, CA1, HMOX1, LTB4R, PREP, EGFR, CHRM4, CDC25B, PTPN6, PLA2G1B, GLRA1, SCD, KCNA5, CYP2C19, PGR, TRPM8, TOP1, PTPN11, LTA4H, PRKDC, PTAFR, SQLE, PTPRF, LRRK2, SPHK2, ADRA1A, HSD11B1, PPARD, JAK1, JAK2, PTGS1, PTPN2, SCN9A, ICMT, CHRM2, MAPK1, SLC6A4, SREBF2, FABP1, AR, SIGMAR1, NR3C1, CYP19A1, EIF2AK1, NR1I3, GC, OPRD1, TRPV3, AKR1B10, FABP4, JAK3, NR1H4, PIM3, CD81, TYMS, PTGS2, CES2, STK3, NR3C2, FABP5, PTGES, HSD17B2, ACHE, PTPN1, OPRM1, PIM1, TYK2

Column: pone.0314125.s001.xlsx-R_officinalis-Pulegone; pone.0314125.s001.xlsx-Z_officinale-Pulegone
Genes (99): CYP51A1, PTPN2, PTGS2, CTSB, BACE1, TERT, NR1I2, PTGS1, ESR1, ESR2, ADH1C, PTGES, PGR, CYP17A1, FABP3, ATP12A, TYMS, MPO, HSD11B2, AR, DRD4, MTNR1B, HSD17B3, CNR1, AKR1B10, NR1I3, POLB, FABP4, HMGCR, PTPRF, ALOX5, CYP19A1, PPARG, FDFT1, EPHX2, ADH1A, CHRNA4, NPC1L1, BRD9, CTSL, PLA2G1B, EPHX1, ADORA3, NR3C2, MAPK3, NR1H4, G6PD, RORA, PTPN11, NR1H3, FABP1, SIGMAR1, NR3C1, CHRNA3, PPARA, UGT2B7, HSD11B1, PRKCH, FFAR1, METAP1, SERPINA6, TOP1, PTPN6, FAAH, MTNR1A, CES2, ACP1, CCR5, TRPA1, SRD5A1, GSK3B, CDC25B, RORC, CTSK, ACE, GABRB3, PDE4D, PTPN1, CD81, SCD, DRD2, TRPV1, LTB4R, P2RX7, CHRM1, PARP1, CES1, SRD5A2, CNR2, MAOB, SHBG, BCHE, SLC6A3, CDC25A, CTSD, HTR7, FABP5, PPARD, TBXAS1

Column: pone.0314125.s001.xlsx-R_officinalis-Isonocamphone; pone.0314125.s001.xlsx-S_officinalis-Isonocamphone; pone.0314125.s001.xlsx-T_vulgaris-Isonocamphone; pone.0314125.s001.xlsx-Z_officinale-Isonocamphone
Genes (97): FLT3, IDO1, CHRNA4, SIRT2, CTSK, DRD4, FABP3, ALOX15, PDE7A, KAT2B, TPO, G6PD, GPBAR1, PTGER2, CA5A, NR1H4, ADH1C, FABP2, ACE, NR1I3, EPHX1, CHRM2, SLC5A7, SIGMAR1, MTNR1A, CTSB, GLI1, CYP11B1, KCNA5, GABRA2, FFAR1, EPHX2, NPC1L1, CA2, CYP19A1, SRD5A1, CHRM3, HSD11B2, ADH4, SRD5A2, VDR, SLC6A3, ACHE, SLC6A4, FABP4, MMP13, NOS2, FABP5, ADH1A, UGT2B7, KCNK2, PAOX, SERPINA6, CHRM1, ALOX5, GABRG2, AR, MGLL, CHRM4, ALOX12, NQO2, LRRK2, CA1, MTNR1B, CHRM5, HTR7, PARP1, GSK3B, MMP8, CES2, HMOX1, PTGFR, PPARD, GABBR1, IMPDH2, GLI2, P2RX7, BRD9, CYP11B2, HSD11B1, MPO, CTSL, SHBG, AKR1B10, POLB, HSD17B3, GRM5, SLC6A2, CA4, TYMS, TBXAS1, PPARA, PARP10, CES1, GABRB3, ADH1B, MAOB

Column: pone.0314125.s001.xlsx-R_officinalis-Trans-sabinen_Hydrate; pone.0314125.s001.xlsx-S_officinalis-trans-sabineneHydrate; pone.0314125.s001.xlsx-S_officinalis-Trans-sabinen_Hydrate; pone.0314125.s001.xlsx-T_vulgaris-trans-sabineneHydrate; pone.0314125.s001.xlsx-T_vulgaris-Trans-sabinen_Hydrate; and 2 more
Genes (100): OPRK1, NR4A1, HMOX1, JAK1, PRMT3, SCN9A, CDC25B, DHODH, FABP3, PTAFR, TNNC1, BACE1, PPARA, BCHE, FABP4, NPC1L1, PABPC1, TRPV1, TYMS, EGFR, CTSS, SLC6A3, MTNR1A, SHH, CTSK, ADRA1A, PRKDC, NR3C2, HRH3, BRD3, P2RX7, ESR2, MMP13, ESR1, MAPK1, NQO2, IDO1, JAK2, PSEN2, CYP17A1, STK26, TBXAS1, SERPINA6, PPARD, BRD2, CYP19A1, BRD4, CYP11B2, GABRA2, ICMT, CLK4, IMPDH2, SCN5A, TRPV3, ADORA2B, GPBAR1, HSD11B1, EPHX2, AR, GABBR1, UTS2R, G6PD, CDC25A, SHBG, AKR1B10, OPRM1, NR1H3, CA2, NR3C1, HTR2C, STK3, CA4, CA1, PARP1, DRD2, POLA1, PGR, ACP3, PTGS2, MTNR1B, NR1H4, TNKS2, UGT2B7, ADRA2C, CYP11B1, EIF2AK1, LIPA, OPRD1, CHRM4, KCNA5, TRPM8, HSD17B3, NR1I3, LRRK2, SLC18A3, MAPK8, LTA4H, FABP5, ALOX5, HSD17B2

Column: pone.0314125.s001.xlsx-R_officinalis-Naphthalene; pone.0314125.s001.xlsx-S_officinalis-Naphthalene_1_2_3_4_4a_7-hexahydro-1_6Dimethyl-4-; pone.0314125.s001.xlsx-T_vulgaris-Naphthalene_1_2_3_4_4a_7-hexahydro-1_6Dimethyl-4-; pone.0314125.s001.xlsx-Z_officinale-Naphthalene_1_2_3_4_4a_7-hexahydro-1_6Dimethyl-4-; pone.0314125.s001.xlsx-Peppermint-Naphthalene_1_2_3_4_4a_7-hexahydro-1_6Dimethyl-4-
Genes (14): CA12, HPRT1, CA9, NQO2, CA4, ACHE, PTPN22, CA3, MAOA, IDO1, CA2, CYP1A2, CNR2, PPARA

Column: pone.0314125.s001.xlsx-R_officinalis-α-cadinene; pone.0314125.s001.xlsx-S_officinalis-α-cadinene; pone.0314125.s001.xlsx-T_vulgaris-α-cadinene; pone.0314125.s001.xlsx-Z_officinale-α-cadinene; pone.0314125.s001.xlsx-Peppermint-α-cadinene
Genes (96): PTPN1, POLB, PTGER1, HTR2A, NR3C2, HSD17B3, TERT, PIN1, PTPRF, PTGER2, BCHE, NR1I2, PPARG, NR1H3, G6PD, RXRA, PLA2G1B, CES2, PDE4D, GLI1, PPARA, CNR1, SCD, FDFT1, CTSD, PREP, FABP1, CYP19A1, PTGES, RARG, RORA, PTPN2, HSD11B2, LSS, CCR5, ADORA1, SLC6A3, CDC25A, SHBG, RARB, MAOB, TRPV1, SERPINA6, CES1, ACP1, PTPN11, CYP51A1, VDR, TRPA1, RBP4, ADORA2A, SQLE, CXCR3, FABP3, CYP17A1, HMGCR, FABP4, PTPN6, CNR2, NR1I3, CHRM2, UGT2B7, GLI2, PRKCH, ACHE, CYP1A2, RORC, HSD11B1, PTGS1, CDC25B, MAPK3, CYP2C19, AKR1B10, PGR, MGLL, FABP5, NPC1L1, TOP1, ESR2, SRD5A2, PPARD, ESR1, AR, ALOX5, FAAH, SLC6A4, FFAR1, RARA, CD81, SREBF2, SRD5A1, NR3C1, RXRG, SLC6A2, ADORA3, SIGMAR1

Column: pone.0314125.s001.xlsx-R_officinalis-Epizonarene; pone.0314125.s001.xlsx-S_officinalis-Epizonarene; pone.0314125.s001.xlsx-T_vulgaris-Epizonarene; pone.0314125.s001.xlsx-Z_officinale-Epizonarene; pone.0314125.s001.xlsx-Peppermint-Epizonarene
Genes (87): CDC25A, TERT, RBP4, RXRA, CXCR3, ESR2, SHBG, HTR2A, NR1I2, GLRA1, FABP3, UGT2B7, MPI, MAOB, ACHE, SQLE, CYP19A1, PTGES, CES1, ADORA2A, CYP17A1, HAO1, CNR2, LTB4R, PPARD, RXRG, NPC1L1, BCHE, FABP1, PTPN6, HSD17B3, CES2, RARA, NR1H3, PPARG, PPARA, ALOX5, SLC6A4, PTGS1, CHRM2, LSS, MAPK14, SERPINA6, PTPN2, ADRA2B, SRD5A1, RARB, NR3C2, CYP51A1, NR1I3, NR3C1, RORA, FABP5, POLB, PTPN1, FAAH, ADORA1, SRD5A2, TRPV1, CNR1, RARG, ESR1, RXRB, SREBF2, MGLL, ALOX12, CYP2C19, RASGRP3, SIGMAR1, HMGCR, FABP4, CTSD, GC, BACE1, RORC, PGR, PREP, TOP2A, ADORA3, PRKCA, RORB, TNF, VDR, MAPK1, SLC6A2, AR, HTR2B

Column: pone.0314125.s001.xlsx-R_officinalis-1-octene_3-ol
Genes (98): TNKS2, AOC3, TRPV3, AURKA, ABCC9, SLC6A3, NOS2, AR, NR3C2, JAK1, LIPE, MTNR1B, LIPA, PARP1, OPRK1, CHEK1, MAPKAPK2, ALOX5, RPS6KA5, ACP3, NQO2, ELANE, KDM1A, PIM1, CHRM3, TRPM8, NR1H3, STK3, TNNC1, TYMS, CHRM2, NR1I3, MGLL, CHRM1, CA4, IDO1, HRH3, EGFR, JAK3, PTGS1, JAK2, OPRD1, CA1, PTAFR, CES1, CA2, CCNE2, DRD2, ADRA2C, PGR, CDK1, HSD17B2, UGT2B7, SIGMAR1, CDK5R1, PIM3, ADORA2B, MAPK8, CYP51A1, SCN9A, MTNR1A, KDR, CHRM4, STK26, CYP2C9, BACE1, PSEN2, PYGL, CHRNA3, MAP3K14, CYP19A1, HSD11B1, SCN5A, UTS2R, KIF11, NOS1, OPRM1, INSR, CASP1, CHRM5, DRD4, HMOX1, CYP11B2, ADRA1A, ADORA2A, LRRK2, CYP11B1, CYP2C19, DHODH, F2RL3, KCNE1, IGF1R, LTA4H, MAPK1, KCNA5, TYK2, FGFR1, PTK2

Column: pone.0314125.s001.xlsx-R_officinalis-trans-pinene_hydrate; pone.0314125.s001.xlsx-S_officinalis-trans-pinene_hydrate; pone.0314125.s001.xlsx-T_vulgaris-trans-pinene_hydrate; pone.0314125.s001.xlsx-Z_officinale-trans-pinene_hydrate
Genes (100): CYP17A1, CDC25B, CA1, IMPDH2, BRD4, IDO1, HTR2C, NQO2, ACP3, JAK2, FABP2, SHBG, FABP5, MTNR1A, CHRM4, ICMT, G6PD, BRS3, SLC22A6, EPHX2, GABBR1, UTS2R, STK26, ADORA2B, PGR, PTGS2, NR3C1, NR1I3, CA4, DRD2, DPP4, SHH, FABP3, SIGMAR1, BRD2, FFAR1, GABRA2, ESR2, CYP11B1, LTA4H, CTSK, LRRK2, ADRA2C, ESR1, PARP1, NR4A1, TRPV3, BRD3, FABP4, TYMS, HMOX1, TRPM8, ALOX5, AR, CTSS, PTAFR, CHRM3, UGT2B7, OPRK1, TRPV1, MTNR1B, CYP19A1, HRH3, KIF11, NR1H4, KCNA5, CDC25A, P2RX7, OPRM1, SPHK1, SLC6A3, STK3, NR3C2, PRMT3, DHODH, PPARD, CYP11B2, MMP13, GPBAR1, ADRA1A, HSD11B1, ELANE, CHRM1, POLB, JAK1, MAPK8, OPRD1, PABPC1, AKR1B10, PPARA, EIF2AK1, BCHE, SLC18A3, LIPA, NR1H3, HSD17B2, TNKS2, CA2, POLA1, NPC1L1

Column: pone.0314125.s001.xlsx-R_officinalis-p-cymenen-8-ol; pone.0314125.s001.xlsx-R_officinalis-Cymen-8-ol; pone.0314125.s001.xlsx-S_officinalis-p-cymenen-8-ol; pone.0314125.s001.xlsx-S_officinalis-Cymen-8-ol; pone.0314125.s001.xlsx-T_vulgaris-p-cymenen-8-ol; and 3 more
Genes (100): PIM2, SLC6A3, SCN5A, CASP1, PRKCG, MTNR1B, LRRK2, JAK3, PTAFR, SRD5A2, NR3C2, HTR1D, SCN9A, KCNJ11, CES1, MAPK1, CDK2, CA2, CES2, CA4, TYMS, PYGL, EGFR, P2RX7, STK26, ACP3, PRKCZ, PRKCA, CYP19A1, IGF1R, CYP2A6, CTSK, TNNC1, AKR1B1, PIM1, PIM3, PLA2G2D, TYK2, BRD4, PGR, ABCC9, MAP3K14, LIPA, PARP1, NOS1, MAPK8, AURKA, TRPV3, PTK2, ERBB2, HSD17B2, JAK2, NR3C1, TRPM8, STK3, PSEN2, FABP4, KCNMA1, NOS2, CYP51A1, HTR3A, VDR, PTGS1, CTSS, EPHA4, ADRA1A, FGFR1, MTNR1A, FABP3, RPS6KA5, CYP11B1, KDR, ELANE, CYP11B2, DRD2, PRKDC, OPRK1, CHEK1, CLK4, JAK1, PDE10A, AR, CCNE2, INSR, GABRA1, KCNA5, BRD3, PRKCD, UTS2R, MDM2, HMOX1, CASR, KCNE1, GRK2, ALOX5, EIF2AK1, DHODH, BRD2, CA1, LTA4H

Column: pone.0314125.s001.xlsx-R_officinalis-Tricyclene; pone.0314125.s001.xlsx-S_officinalis-Tricyclene; pone.0314125.s001.xlsx-T_vulgaris-Tricyclene; pone.0314125.s001.xlsx-Z_officinale-Tricyclene
Genes (28): CDC25B, CHRNA4, SLC22A2, CDC25A, ESR1, SLC5A7, GPBAR1, CHRNA7, UGT2B7, CA4, NR1H4, NR1H3, SHH, CYP19A1, ACHE, TRPM8, GRIN2A, GRIN1, SIGMAR1, NR1I3, SHBG, CA1, NISCH, SLC47A1, HSD11B1, AR, CA2, ESR2

Column: pone.0314125.s001.xlsx-R_officinalis-3-pinanone; pone.0314125.s001.xlsx-R_officinalis-Cis-3-pinanone; pone.0314125.s001.xlsx-S_officinalis-Trans-3-pinanone; pone.0314125.s001.xlsx-S_officinalis-Cis-3-pinanone; pone.0314125.s001.xlsx-T_vulgaris-3-pinanone; and 3 more
Genes (97): EPHX1, NPC1L1, ACHE, ADH4, FABP3, MAOB, FLT3, MGLL, CHRM2, GLI1, MTNR1B, FABP4, ADH1B, ADH1A, GABRB3, CES1, MMP13, SLC6A2, KAT2B, CHRM3, LRRK2, FFAR1, PAOX, KCNA5, MPO, ALOX15, SERPINA6, NR1I3, SHBG, CHRNA4, TYMS, HSD11B1, CTSL, FABP5, MMP8, DRD2, EPHX2, UGT2B7, CTSC, PARP10, FABP2, AR, CA4, P2RX7, KCNK2, CYP11B1, SRD5A2, PIN1, SLC6A4, NQO2, TNKS2, POLB, SIGMAR1, HTR7, MAOA, CYP11B2, HMOX1, G6PD, PARP1, PPARD, IDO1, CHEK1, SLC6A3, TBXAS1, ALOX5, ADH1C, GABRG2, CYP19A1, CTSK, CHRM4, CA2, MMP1, CA1, PPARA, GABBR1, VDR, AKR1B10, MTNR1A, PDE7A, NOS2, CES2, SIRT2, GSK3B, DRD4, CHRM5, SRD5A1, GPBAR1, CTSB, BRD9, ACE, SLC5A7, CA5A, GABRA2, CHRM1, NR1H4, GLI2, IMPDH2

Column: pone.0314125.s001.xlsx-R_officinalis-Geranyl_acetone; pone.0314125.s001.xlsx-T_vulgaris-Geranyl_acetone; pone.0314125.s001.xlsx-T_vulgaris-Bisabolol-4-ol
Genes (99): TNKS2, TRPV1, AKR1C3, THRA, MAOA, MAOB, P2RX7, MTNR1B, CTSV, CYP24A1, ALOX15, ACHE, CYP27A1, ROCK2, CA9, NQO2, CCR2, CRHR1, CTSK, EPHX1, GPBAR1, ADORA3, HLCS, PIM1, ITK, PARP1, HCRTR2, CHRM2, HSD17B1, PTAFR, PDE4B, ABCG2, FLT4, GRM2, DUSP3, TRPM8, FLT3, JAK2, PARP2, CTSB, AKT1, HRH1, KCNA5, STAT3, HCRTR1, IGF1R, CTSL, AKR1B1, KIT, KDR, RPS6KB1, CYP11B1, CACNA1B, BRD4, FNTA, CA12, ADH1A, EEF2K, EPHX2, MTNR1A, CA2, FAAH, CACNA2D1, ADH1B, ADORA2A, LRRK2, CYP11B2, RELA, SIRT3, SIRT2, TGM2, MAPK14, DRD2, KIF11, TACR1, CDC7, AVPR1A, ADORA1, CYP2C19, TNKS, JAK1, CNR2, EGFR, ICAM1, MMP13, GRM1, ADH1C, SELE, ALOX12, THRB, LTA4H, CA7, ADORA2B, CA1, AVPR2, NAAA, SRC, TSPO, GRM5

Column: pone.0314125.s001.xlsx-R_officinalis-Eugenol_methyl_ether; pone.0314125.s001.xlsx-R_officinalis-Benzene_acethaldheyde; pone.0314125.s001.xlsx-S_officinalis-Methyl_eugenol; pone.0314125.s001.xlsx-S_officinalis-Eugenol_methyl_ether; pone.0314125.s001.xlsx-S_officinalis-Benzene_acethaldheyde; and 3 more
Genes (99): CHRM5, CTSC, CA3, HPGDS, NUDT1, PDGFRA, ADORA2A, LRRK2, JAK3, GALR3, USP10, RGS4, GRM2, PTGS1, PIK3CB, FNTA, MIF, HSD17B3, P2RX7, HMOX1, GABRA1, CDC7, PDE3A, CYP2A6, TGM2, PABPC1, EPHB3, GABRA5, GABRB3, CALM1, USP13, CREBBP, JAK1, CTSF, CYP11B2, PGGT1B, PDE7B, CCND3, CCNE2, CYP3A4, PDE10A, CTSK, TNKS2, CTSV, CHRM2, JAK2, CHRM1, NOS3, MST1R, CTSH, GRM4, MKNK1, CHRM3, PDE7A, EP300, BRD9, CYP17A1, CISD1, CTSS, DRD2, MGLL, NQO2, ADORA2B, MCHR1, F13A1, PDE9A, TBXAS1, CA13, AR, KDR, CYP11B1, QPCT, CCNB3, CCNC, TYK2, XPO1, KAT2B, PDE5A, GABRA2, PDE2A, HTR2A, BDKRB2, PIK3CD, BRPF1, GRM5, SRC, PARP1, CYP19A1, HMGCR, CA2, NQO1, ALOX15, TNKS, HTT, PDE11A, PIK3CA, JUN, ACHE, NOS1

Column: pone.0314125.s001.xlsx-R_officinalis-Estragole; pone.0314125.s001.xlsx-R_officinalis-Methyl_chavicolf; pone.0314125.s001.xlsx-T_vulgaris-Estragole; pone.0314125.s001.xlsx-T_vulgaris-Methyl_chavicolf; pone.0314125.s001.xlsx-Z_officinale-Methyl_chavicolf
Genes (100): JAK3, CDC7, NOS2, BRD9, NAMPT, PRKCA, JAK1, KCNJ5, FLT3, GABRB3, SLC6A4, CA13, LIPE, ADH1A, NOS3, GRM4, ALOX12, TYMS, ESR1, JAK2, MET, KCNK2, PDE7A, ADH1C, CHEK1, CYP2A6, ACE, TNKS, XPO1, HMOX1, TERT, PARP1, PRKDC, EPHX1, CYP11B2, ESRRG, PDGFRA, MST1R, HTT, ADH1B, ALDH5A1, NAT1, CTSK, TYK2, CCND3, ABAT, CALM1, CYP11B1, PARP10, RGS4, SIRT2, USP10, QPCT, MAOB, TNKS2, PDE5A, BCHE, PDE9A, CCNB3, HDAC8, CHRNA3, CA7, MPO, GSR, AR, CREBBP, ALOX15, SRD5A1, ACHE, CA2, MMP8, NQO1, CHRNA4, CA5B, LTA4H, TPO, KAT2B, HPGDS, HSD17B3, LRRK2, TGM2, NOS1, CCNE2, CCNE1, IGF1R, GRM2, GRM5, CA3, MGLL, NUDT1, MALT1, MMP13, KDR, ALOX5, P2RX7, MMP1, USP13, CTSL, BRPF1, AURKA

Column: pone.0314125.s001.xlsx-R_officinalis-14-hydroxy-9-epi-E-Caryophyllene; pone.0314125.s001.xlsx-S_officinalis-14-hydroxy-9-epi-E-Caryophyllene; pone.0314125.s001.xlsx-T_vulgaris-14-hydroxy-9-epi-E-Caryophyllene; pone.0314125.s001.xlsx-Z_officinale-14-hydroxy-9-epi-E-Caryophyllene
Genes (100): HSD17B3, GRIA2, ACHE, BRS3, PABPC1, LSS, VDR, HSD11B1, PRKCB, IL6ST, FABP5, PTGS1, FABP3, FFAR1, CHRM2, PTPRF, GCGR, SLC6A2, KCNA3, PTPN11, JAK3, ATP12A, CYP17A1, SQLE, PIK3CA, NR1I3, CHRM5, BCHE, SCN9A, PSEN2, PIK3CB, JAK1, PPARD, ACP1, EPHX1, SCD, IDO1, EPHX2, RASGRP1, G6PD, GRM5, TYK2, FABP4, TERT, ABHD6, CNR1, HMGCR, PRKDC, CYP51A1, PTGS2, CHRM3, NOS1, ICMT, FABP1, PIK3CG, ESR1, CES2, PDE4D, PRKCG, POLB, NPY5R, PIM3, SREBF2, PLA2G1B, TOP1, PRKCQ, SLC6A4, PDE10A, PIM1, SLC18A3, PIK3CD, ESR2, NPC1L1, FAAH, NR1H3, CNR2, ADA, AR, CHRM4, PRKCE, HSD11B2, RORA, AKR1B10, PTPN6, PREP, CHRM1, PTPN2, RORC, PPARA, UGT2B7, KCNH2, CYP2C19, JAK2, CYP19A1, PER2, PRKCH, PTPN1, PRKCD, PDE2A, SHBG

Column: pone.0314125.s001.xlsx-R_officinalis-allo-aromandrene; pone.0314125.s001.xlsx-S_officinalis-allo-aromandrene; pone.0314125.s001.xlsx-T_vulgaris-allo-aromandrene; pone.0314125.s001.xlsx-Z_officinale-allo-aromandrene; pone.0314125.s001.xlsx-Peppermint-allo-aromandrene
Genes (10): ACHE, SHBG, HTR2A, NR1H3, MAOB, CNR2, PPARA, HSD11B1, CXCR3, UGT2B7

Column: pone.0314125.s001.xlsx-R_officinalis-α-muurolol; pone.0314125.s001.xlsx-S_officinalis-α-muurolol
Genes (99): AR, SQLE, CYP17A1, NR3C1, NR1I3, PTPN2, ABHD6, SLC18A3, SLC6A2, HMGCR, GLRA1, FFAR1, RORC, NPC1L1, NOS2, TOP1, SLC10A2, PPARD, CYP2C19, LSS, BRD3, PSEN2, PTGS1, LIPA, CYP51A1, POLB, PPARG, IDO1, CA2, SIGMAR1, ESR2, PPARA, MAPK3, RORA, NPY5R, NR1H3, EPHX2, TOP2A, PTGS2, PLA2G1B, FABP1, UGT2B7, SLC6A4, CDC25A, CES2, CD81, PTPRF, PDE4D, LTB4R, ACP1, SCD, CA4, ESR1, P2RX7, NPY2R, SERPINA6, SREBF2, HSD11B1, TRPV3, EIF2AK1, SLC6A3, TRPM8, PIK3CB, RASGRP3, PGR, SHBG, MTNR1B, PTGES, BCHE, CDC25B, PABPC1, TERT, ACHE, PREP, PTPN1, NR3C2, ICMT, OXTR, FABP4, HIF1A, MTNR1A, PIK3CA, PARP1, HRH3, BRD4, AKR1B10, FABP3, PTPN11, C5AR1, NR1H2, PTPN6, ATP12A, CA1, CYP19A1, BRD2, CHRM2, FABP5, DHCR7, G6PD

Column: pone.0314125.s001.xlsx-R_officinalis-cis-cadinen-4-en-7-ol; pone.0314125.s001.xlsx-S_officinalis-cis-cadinen-4-en-7-ol
Genes (98): UGT2B7, PABPC1, P2RX7, ATP12A, PGR, ACP1, SLC6A2, TOP1, AKR1B10, CYP2C19, ESR1, CYP19A1, SLC6A3, PTPN1, PPARD, NPY2R, PPARA, PPARG, CHRM3, NR1H3, BRD3, HSD11B1, LIPA, ABHD6, HRH3, SIGMAR1, GLRA1, SLC6A4, CHRM1, SERPINA6, PTGIR, SREBF2, SHH, PIK3CB, CYP17A1, NR3C1, BRD2, PTGS2, MTNR1B, PTPN2, PTGER4, PLA2G1B, FABP4, CES2, CDC25B, OXTR, CD81, CA4, IDO1, SCD, PRKCH, CYP51A1, ESR2, MAPK3, SHBG, SQLE, PREP, NPC1L1, FABP5, TRPM8, TRPV3, NR1H2, NR4A1, ACHE, AR, FABP1, PTPN6, TBXAS1, G6PD, NR1I3, RORC, CHRM2, SLC18A3, SLC10A2, PTGER2, PTPN11, RORA, NOS2, PTPRF, PIK3CA, FABP3, BRD4, FFAR1, PDE4D, MTNR1A, DHCR7, EIF2AK1, CDC25A, PSEN2, POLB, ICMT, BCHE, EPHX2, TERT, HMGCR, EBP, VDR, NPY5R

Column: pone.0314125.s001.xlsx-R_officinalis-Bisabolol; pone.0314125.s001.xlsx-S_officinalis-Geranyl_acetone; pone.0314125.s001.xlsx-S_officinalis-Bisabolol-4-ol; pone.0314125.s001.xlsx-Z_officinale-Geranyl_acetone; pone.0314125.s001.xlsx-Z_officinale-Bisabolol-4-ol; and 2 more
Genes (98): HSD17B1, LRRK2, MTNR1A, AKR1C3, EPHX1, GRM2, CYP11B2, CTSB, ACHE, NAAA, ADORA2A, CA2, GPBAR1, CYP2C19, P2RX7, CTSL, CYP24A1, TRPM8, LTA4H, TNKS, STAT3, CACNA2D1, ITK, ADH1C, MTNR1B, PDE4B, PARP2, EEF2K, DUSP3, TRPV1, MAOB, ADORA2B, CHRM2, DRD2, TGM2, CNR2, HLCS, CYP27A1, SRC, MMP13, AVPR1A, KIF11, THRB, ADH1A, GRM5, KIT, CA12, SIRT3, BRD4, PARP1, ICAM1, KCNA5, CYP11B1, FLT3, HRH1, ABCG2, ROCK2, GRM1, PIM1, FAAH, SELE, TNKS2, FLT4, AKT1, ALOX12, CTSK, CA1, CACNA1B, AKR1B1, TACR1, IGF1R, RPS6KB1, MAPK14, EPHX2, HCRTR2, THRA, ADORA3, PTAFR, CA9, CTSV, ALOX15, EGFR, ADH1B, NQO2, ADORA1, CDC7, HCRTR1, RELA, TSPO, MAOA, CA7, AVPR2, CRHR1, KDR, SIRT2, CCR2, JAK1, JAK2

Column: pone.0314125.s001.xlsx-R_officinalis-Valencene; pone.0314125.s001.xlsx-R_officinalis-Ylangene; pone.0314125.s001.xlsx-S_officinalis-Ylangene; pone.0314125.s001.xlsx-T_vulgaris-Valencene; pone.0314125.s001.xlsx-T_vulgaris-Ylangene; and 3 more
Genes (99): NR3C2, CD81, MGLL, CYP2C19, RXRA, PTPN2, PTGES, PPARA, FABP3, CDC25A, SIGMAR1, TERT, G6PD, LSS, RARA, NOS2, ACP1, NR3C1, FABP4, NR1H3, PRKCH, RARG, SHBG, TNF, CES2, CXCR3, HSD11B2, CYP19A1, CHRM2, SQLE, PTGS1, PLA2G1B, PPARD, TRPA1, CYP17A1, PTPN11, AKR1B10, NPC1L1, BACE1, SPHK2, PGR, FAAH, ESR1, FFAR1, CNR2, CYP51A1, DHCR7, ADORA1, CNR1, PDE4D, SRD5A2, FABP5, SCD, POLB, PTGER2, PLA2G4A, SLC6A4, RBP4, MAPK3, ADORA3, RORA, SRD5A1, AR, HSD11B1, CCR5, PPARG, RARB, NR1I2, SERPINA6, SREBF2, TOP2A, SLC6A2, PTGER1, CDC25B, BCHE, ADORA2A, NR1I3, ACHE, ESR2, PTPN6, HIF1A, NR1H2, PTPN1, FABP1, TRPV1, TOP1, HTR2A, ALOX5, SLC6A3, MAOB, UGT2B7, CTSD, PREP, RORC, HSD17B3, RXRG, CES1, PTPRF, HMGCR

Column: pone.0314125.s001.xlsx-R_officinalis-Piperitenone; pone.0314125.s001.xlsx-T_vulgaris-Piperitenone
Genes (98): NOS2, CA4, MAOA, NQO1, KMT5A, PTPN2, GPBAR1, HTR7, PARP10, PPARD, NPC1L1, POLB, HSD11B1, CHRM5, SIGMAR1, NOS3, FABP3, CNR1, PTPN11, MAOB, PARP1, ACHE, TYMS, GRM5, ADAM17, ESR1, HSD17B3, CHRM2, GLI2, ESR2, PLA2G4C, CYP19A1, ACE, CYP17A1, MAPK3, TBXAS1, PRKCH, SLC6A2, FAAH, FABP1, SERPINA6, RORA, TRPA1, GLI1, CA2, KCNK2, PLA2G4B, CCR5, P2RX7, SRD5A1, CA1, NOS1, BCHE, TOP1, CHRM4, DRD2, FFAR1, BACE1, NR3C1, PLA2G4A, PPARA, PPARG, CHRNA4, SHBG, TRPV1, PTGES, SIRT2, BRD9, GLUL, NR1H3, METAP1, NR3C2, FABP4, CHRM1, ADH1C, NR1I3, CTSD, EPHX1, DRD4, ALOX12, PDE7A, ADORA3, CDC25A, IL6, GSK3B, NR1I2, SRD5A2, AR, ADH1A, MPO, CTSK, AKR1B10, CHRNA7, TDO2, SLC6A3, CHRM3, HSD11B2, PGR

Column: pone.0314125.s001.xlsx-R_officinalis-cis-pulegol; pone.0314125.s001.xlsx-S_officinalis-cis-pulegol; pone.0314125.s001.xlsx-T_vulgaris-cis-pulegol; pone.0314125.s001.xlsx-Z_officinale-cis-pulegol
Genes (100): SHBG, PTPRF, BRD3, HSD11B1, SCN5A, FABP1, OPRK1, EGFR, ADRA2C, MAPK1, P2RX7, ATP12A, NR3C1, ICMT, FABP4, FABP5, PPARD, NR1I3, HSD17B2, PTK2B, CHRM2, NR3C2, JAK2, SLC6A4, LIPA, BCHE, DRD2, TRPM8, STK26, HMOX1, CA4, OPRD1, TYMS, HRH4, PTPN1, CA1, SQLE, LRRK2, SIGMAR1, NR1H3, FFAR1, NQO2, CA2, UGT2B7, PTGS2, SCD, PGR, SCN9A, GC, HRH3, EIF2AK1, HTR2C, PPARG, EPHX2, SREBF2, ESR2, PLA2G1B, BRD4, GLRA1, ESR1, CYP51A1, CYP17A1, NPC1L1, BRD2, PARP1, SLC6A3, CYP2C19, FABP3, MTNR1A, SLC6A2, MAPK8, KCNA5, JAK1, ACP1, CYP19A1, ACHE, MTNR1B, STK3, G6PD, RORA, TRPV3, AKR1B10, CHRM4, UTS2R, LTB4R, NTRK1, PTAFR, TNKS2, ADRA1A, OPRM1, TNNC1, PTPN6, AR, DHODH, LTA4H, ADORA2B, CTSK, PPARA, PTGS1, PTPN2

Column: pone.0314125.s001.xlsx-R_officinalis-Thymol_methyl_ether; pone.0314125.s001.xlsx-T_vulgaris-Thymol_methyl_ether
Genes (98): GRM4, DRD5, TYR, CTSB, CTSH, ESR2, OPRM1, HTR1A, MGLL, PDE7A, NCEH1, MAPT, CYP2A6, TTR, DRD1, IGF1R, CYP11B2, ALB, CTSF, CYP11B1, CTSL, CETP, PTGS2, CASR, CTSS, GLI1, HTR6, RARG, ADH1C, FNTA, HTR2C, ALOX12, RARA, CA2, OPRD1, KAT2B, CTSC, AOC3, THRA, ESRRG, STAT3, ADH1A, ALOX15, XPO1, BRD4, CTSK, ESR1, CALM1, HRH3, SRD5A1, CTRC, ADRA1A, ACHE, PIK3CD, PABPC1, ALOX5, LIPE, HSD17B3, CHRNA3, HTR1B, PARP1, TRPA1, MAOB, GLI2, TBXAS1, CCR5, PDE10A, PTGS1, HDAC8, CTRB1, EPHX1, CNR1, KCNK2, FLT3, FDFT1, ABCB1, CHRNA4, CTSV, CYP19A1, TRPM8, LRRK2, HTR2A, BRD9, HTR2B, PGGT1B, RARB, SLC6A4, THRB, TNKS2, MPO, EPHX2, CNR2, GABRA1, CDK9, HSD11B1, GABRA5, HMGCR, P2RX7

Column: pone.0314125.s001.xlsx-R_officinalis-trans-carveol; pone.0314125.s001.xlsx-R_officinalis-Carveol; pone.0314125.s001.xlsx-S_officinalis-trans-carveol; pone.0314125.s001.xlsx-S_officinalis-Carveol; pone.0314125.s001.xlsx-T_vulgaris-trans-carveol; and 3 more
Genes (100): ACP3, ESR2, ELANE, PARP1, NPC1L1, SCN9A, TOP1, CCNE2, SQLE, AKR1C3, MAPK8, KCNA5, HRH4, PTPN1, TNNC1, BRD4, AOC3, ABCC9, KMT5A, PTGFR, CDK2, SLC6A4, MDM2, JAK3, KCNE1, CASP1, NR1I3, ADRA1A, PTAFR, AR, CYP2C19, BCHE, CHRM3, CA4, ACHE, LTB4R, STK26, NR3C1, CA2, NR1H3, INSR, PPARD, HSD17B2, PTK2, ESR1, P2RX7, CYP11B1, BRD3, SIGMAR1, CHRM2, SLC6A3, CHRM5, LRRK2, UTS2R, SPHK2, CYP11B2, STK3, JAK1, PSEN2, MTNR1B, LIPA, TYMS, BRD2, CA1, LTA4H, FGFR1, DRD2, SPHK1, CHRM1, TYK2, RORA, SREBF2, IGF1R, PIM3, SCN5A, SRD5A2, PIM1, EIF2AK1, RPS6KA5, AURKA, CYP19A1, TRPV3, HMOX1, DHODH, HRH3, EGFR, SLC6A2, TRPM8, PRKDC, JAK2, NOS1, ADRA2C, CYP17A1, CHRM4, PTGDR, CYP51A1, AKR1B1, KDR, SHBG, MTNR1A

Column: pone.0314125.s001.xlsx-R_officinalis-Myrtenal; pone.0314125.s001.xlsx-S_officinalis-Myrtenal; pone.0314125.s001.xlsx-Peppermint-Myrtenal
Genes (99): RORA, PDE4D, ADH1C, CA1, FABP4, CA4, FAAH, CYP17A1, NOS2, TERT, POLB, ESR1, P2RX7, CNR2, GPBAR1, IMPDH2, CNR1, HMOX1, AR, PTGS1, SRD5A1, HMGCR, AKR1B10, FDFT1, HTR7, CYP19A1, NR1H3, PTPN2, MAPK3, TYMS, IL6, SHBG, ACP1, TRPV1, PPARD, CA2, SRD5A2, METAP1, HSD17B3, CDC25A, FABP5, NPC1L1, NR1I2, FFAR1, NR3C1, G6PD, HSD11B1, CYP2A6, PRKCH, BCHE, CCR5, DRD4, CTSD, ADH1A, NR3C2, SCD, TOP1, SIGMAR1, TPO, CTSK, SLC5A7, HSD11B2, CES2, DNMT3A, TRPA1, CHRM5, CD81, FABP3, DRD2, ESR2, PPARA, CES1, PTPN1, PLA2G1B, PTPN6, MPO, FABP1, ADH1B, ADAM17, PPARG, PARP1, SLC6A3, PTPN11, EPHX2, NR1I3, ADORA3, BACE1, RORC, ALOX5, SERPINA6, PGR, PTGES, CYP51A1, POLA1, GLUL, ADH4, PREP, CHRM4, CHRM1

Column: pone.0314125.s001.xlsx-R_officinalis-Camphene_hydrate; pone.0314125.s001.xlsx-S_officinalis-Camphene_hydrate; pone.0314125.s001.xlsx-T_vulgaris-Camphene_hydrate; pone.0314125.s001.xlsx-Z_officinale-Camphene_hydrate
Genes (100): GPBAR1, CREBBP, CYP51A1, BRD3, HSD17B3, AR, LRRK2, FABP3, TRPM8, HSD17B2, BRD2, TNKS2, CHRM4, EIF2AK1, OPRK1, HRH3, SPHK1, BRD4, HSD11B1, IMPDH2, TRPV3, NR3C2, PABPC1, IDO1, SHBG, TSPO, FABP4, ADORA2B, NR3C1, DHODH, FABP5, OPRD1, OPRM1, PARP1, PTAFR, HCRTR2, POLA1, MTNR1B, AKR1B10, PGR, MTNR1A, SERPINA6, PTGER2, HMOX1, NR1I3, SIGMAR1, CYP19A1, PREP, CA1, FFAR1, MMP13, ELANE, DRD2, BCHE, HTR2C, CDC25B, G6PD, POLB, PTK2B, TACR1, ADORA2A, CA2, ESR1, PPARD, HRH4, ADRA1A, PTGS2, CDC25A, GRM5, UGT2B7, SLC18A3, CYP2C19, HCRTR1, SLC22A6, SHH, DPP4, PTPRC, ADRA2C, ICMT, LIPA, ALOX5, CA4, FABP2, ESR2, KCNA5, BACE1, NPC1L1, NR1H4, UTS2R, P2RX7, PPARA, EIF4H, NQO2, GABRA2, GABBR1, MAPK8, CDC45, SLC6A3, PTGFR, NR1H3

Column: pone.0314125.s001.xlsx-R_officinalis-β-exo-fenchol; pone.0314125.s001.xlsx-S_officinalis-exo-fenchol; pone.0314125.s001.xlsx-T_vulgaris-exo-fenchol; pone.0314125.s001.xlsx-Z_officinale-exo-fenchol; pone.0314125.s001.xlsx-Peppermint-exo-fenchol
Genes (100): TTK, FABP4, GABBR1, GABRA2, PTGER2, MMP13, SIGMAR1, IMPDH2, SLC6A3, NR1H4, LRRK2, ADRA1A, SPHK1, ALOX5, JAK1, NR1H3, CYP11B1, HTR2C, GPBAR1, MAPKAPK2, AKR1B10, EIF2AK1, CDK1, ADRA2C, PGR, TRPM8, UGT2B7, ESR2, OPRD1, NR1I3, MTNR1B, HSD17B2, NR3C2, NR3C1, SHH, CYP11B2, HRH3, LTA4H, BCHE, OPRM1, SLC18A3, NQO2, PPARD, PTAFR, JAK2, SERPINA6, TYMS, PRMT3, G6PD, PTGS2, DHODH, BRD2, ESR1, POLB, ADORA2A, CA2, TBXAS1, OPRK1, TNKS2, HSD11B1, ICMT, CDC25A, CYP19A1, DPP4, ADORA2B, AR, ELANE, FABP2, TRPV3, NPC1L1, KCNA5, FABP3, EIF4H, FFAR1, VDR, LIPA, CA1, HMOX1, FABP5, SHBG, PTGFR, CHRM4, PABPC1, PPARA, HRH4, MAPK8, CA4, BRD3, PARP1, P2RX7, MTNR1A, STK26, IDO1, DRD2, STK3, UTS2R, ROCK2, CDC25B, POLA1, BRD4

Column: pone.0314125.s001.xlsx-R_officinalis-endo-fenchol; pone.0314125.s001.xlsx-S_officinalis-endo-fenchol; pone.0314125.s001.xlsx-Z_officinale-endo-fenchol; pone.0314125.s001.xlsx-Peppermint-endo-fenchol
Genes (100): HRH4, CDC25B, LTA4H, ALOX5, FABP3, KCNA5, ADRA2C, JAK1, LIPE, MTNR1A, NR1H3, TRPV3, UTS2R, HTR2C, PARP1, ESR1, MTNR1B, POLB, GABBR1, BRD3, SLC18A3, FABP4, DPP4, SHBG, MAPK8, PPARD, UGT2B7, TBXAS1, PTGER2, HSD11B1, MAPKAPK2, SERPINA6, ROCK2, CA4, ELANE, SLC6A3, ESR2, CA1, G6PD, GABRA2, PABPC1, BCHE, CA2, EIF4H, DRD2, GPBAR1, AKR1B10, CDK1, FFAR1, MMP13, BRD2, ADORA2A, SPHK1, HRH3, NR1H4, ICMT, HMOX1, NPC1L1, P2RX7, OPRD1, PTGS2, DHODH, SIGMAR1, SHH, NR1I3, HSD17B2, IMPDH2, NR3C1, VDR, FABP2, NQO2, AR, OPRK1, TYMS, TTK, CDC25A, PTGFR, BRD4, CDK5R1, ADRA1A, FABP5, ADORA2B, CHRM4, EIF2AK1, PPARA, PTAFR, TRPM8, BACE1, PGR, IDO1, TNKS2, JAK2, CYP19A1, NR3C2, LRRK2, PRMT3, POLA1, OPRM1, LIPA, HSD17B3

Column: pone.0314125.s001.xlsx-R_officinalis-cis-sabinene_hydrate; pone.0314125.s001.xlsx-S_officinalis-cis-sabinene_hydrate; pone.0314125.s001.xlsx-T_vulgaris-cis-sabinene_hydrate; pone.0314125.s001.xlsx-Z_officinale-cis-sabinene_hydrate
Genes (100): LRRK2, NR3C1, CYP17A1, PSEN2, STK26, POLA1, SERPINA6, CDC25A, MDM2, PIM1, MAPK1, IDO1, PRKDC, ICMT, GPBAR1, SPHK1, SHBG, EIF2AK1, OPRK1, CHRM1, ADRA2C, PGR, HSD17B3, GABBR1, DRD2, HTR2C, FFAR1, FABP2, PARP1, TNNC1, CLK4, EGFR, G6PD, HSD17B2, KCNA5, NR3C2, NR1H3, VDR, HSD11B1, CA2, OPRM1, KDR, CA1, PTAFR, OPRD1, CDC25B, JAK3, NPC1L1, MTNR1B, PPARD, JAK1, TRPV3, CYP11B1, GABRA2, LTA4H, UGT2B7, AR, LIPA, BRD3, PTK2, ADRA1A, BRD2, NR1I3, BCHE, SCN5A, ESR2, CCNE2, SLC18A3, FABP5, JAK2, TYK2, AKR1B10, CHRM4, FABP4, CYP51A1, NR1H4, SHH, BRD4, ESR1, FABP3, SLC6A3, TRPM8, PPARA, NQO2, HMOX1, STK3, CHRM3, CA4, TYMS, EPHA4, NR4A1, ALOX5, SCN9A, PTGS2, PIM3, CYP11B2, TRPV1, PABPC1, MTNR1A, CYP19A1

Column: pone.0314125.s001.xlsx-R_officinalis-m-mentha-7_8-diene; pone.0314125.s001.xlsx-S_officinalis-m-mentha-7_8-diene; pone.0314125.s001.xlsx-Z_officinale-p-mentha-7_8-diene; pone.0314125.s001.xlsx-Peppermint-p-mentha-7_8-diene
Genes (19): FAAH, NR1H3, PTPN1, PPARA, SLC6A2, AR, CHRM2, ACHE, CYP2C19, NR1I3, TRPV1, HSD11B1, CYP19A1, PTGS1, ESR1, CNR2, SHBG, UGT2B7, SLC6A4

Column: pone.0314125.s001.xlsx-R_officinalis-1-p-menthan-8-ol; pone.0314125.s001.xlsx-T_vulgaris-p-mentha-7_8-diene
Genes (100): ADORA2B, FABP4, ADORA2A, HTR2C, OPRM1, FFAR1, TRPV1, CYP17A1, SERPINA6, UTS2R, BRD3, NR1H4, AKR1B10, PTGS2, HMOX1, NR1H3, EIF2AK1, KCNA5, MAPK1, PABPC1, SCN9A, PPARA, CLK4, CYP11B2, PARP1, HSD17B2, IMPDH2, ICMT, PREP, ALOX5, STK3, SLC6A3, BACE1, SIGMAR1, HSD11B1, ESR2, EPHX2, GPBAR1, SHH, HRH4, SHBG, TRPM8, JAK1, CA2, IDO1, ADRA2C, SPHK1, DHODH, STK26, CHRM4, SCN5A, HRH3, JAK2, CDC25B, CA1, GABRA2, OPRD1, FABP3, NR1I3, MTNR1A, UGT2B7, PGR, PPARD, TRPV3, AR, GABBR1, DPP4, TNKS2, EGFR, POLA1, HSD17B3, NR4A1, DRD2, MAPK8, MTNR1B, BRD4, PTAFR, OPRK1, AKR1C3, LRRK2, FABP2, LTA4H, CA4, CYP11B1, NR3C2, G6PD, FABP5, PSEN2, CYP19A1, MMP13, TYMS, CDC25A, NR3C1, NPC1L1, P2RX7, LIPA, SLC18A3, ESR1, BRD2, ADRA1A
